Paper: PMC11328671 (part 2 of 5)
Gene lists read by software from the paper's tables and supplementary files (Rummagene). Names were converted to human gene symbols, whatever the organism studied; row order is not kept.

Column: jitc-12-4-s003.pdf-74-CTBP1-AS
Genes (44): CCN2, CTBP2, CTBS, CTC1, CTCF, CTCFL, CTDNEP1, CTDP1, CTDSP1, CTDSP2, CTDSPL, CTDSPL2, CTF1, CTH, CTHRC1, CTIF, CTLA4, CTNNA1, CTNNA2, CTNNA3, CTNNAL1, CTNNB1, CTNNBIP1, CTNNBL1, CTNND1, CTNND2, CTNS, CTPS1, CTPS2, CTR9, CTRB1, CTRB2, CTRC, CTRL, CTSA, CTSB, CTSC, CTSD, CTSE, CTSF, CTSG, CTSH, CTSK, CTSL

Column: jitc-12-4-s003.pdf-75-CTSLP2
Genes (54): CTSO, CTSS, CTSV, CTSW, CTSZ, CTTN, CTTNBP2, CTTNBP2NL, CTU1, CTU2, CTXN1, CTXN2, CTXN3, CUBN, CUEDC1, CUEDC2, CUL1, CUL2, CUL3, CUL4A, CUL4B, CUL5, CUL7, CUL9, CUTA, CUTC, CUX1, CUX2, CUZD1, CWC15, CWC22, CWC25, CWC27, CWF19L1, CWF19L2, CWH43, CX3CL1, CX3CR1, CXADR, CXCL1, CXCL10, CXCL11, CXCL12, CXCL13, CXCL14, CXCL16, CXCL17, CXCL2, CXCL3, CXCL5, CXCL6, CXCL8, CXCL9, CXCR1

Column: jitc-12-4-s003.pdf-76-CXCR2
Genes (53): BCLAF3, CXCR3, CXCR4, CXCR5, CXCR6, CXXC1, CXXC4, CXXC5, CXorf38, CXorf49, CXorf51A, CXorf58, CXorf65, CXorf66, CYB561, CYB561A3, CYB561D1, CYB561D2, CYB5A, CYB5B, CYB5D1, CYB5D2, CYB5R1, CYB5R2, CYB5R3, CYB5R4, CYB5R5, CYBA, CYBB, CYBRD1, CYC1, CYCS, CYFIP1, CYFIP2, CYGB, CYLC1, CYLC2, CYLD, CYP11A1, CYP11B1, CYP11B2, CYP17A1, CYP19A1, CYP1A1, CYP1A2, DIPK2B, EOLA1, EOLA2, EZHIP, RADX, STEEP1, TASL, ZFTRAF1

Column: jitc-12-4-s003.pdf-78-CYP7A1
Genes (51): CCN1, CYP7B1, CYP8B1, CYS1, CYSLTR1, CYSLTR2, CYSRT1, CYSTM1, CYTH1, CYTH2, CYTH3, CYTH4, CYTIP, CYTL1, CYYR1, D2HGDH, DAAM1, DAAM2, DAB1, DAB2, DAB2IP, DACH1, DACH2, DACT1, DACT2, DACT3, DAD1, DAG1, DAGLA, DAGLB, DALRD3, DAND5, DAO, DAOA, DAP, DAP3, DAPK1, DAPK2, DAPK3, DAPL1, DAPP1, DARS1, DARS2, DAW1, DAXX, DAZ1, DAZ2, DAZ3, DAZ4, DAZAP1, DAZAP2

Column: jitc-12-4-s003.pdf-79-DAZL
Genes (51): DBF4, DBF4B, DBH, DBI, DBN1, DBNDD1, DBNDD2, DBNL, DBP, DBR1, DBT, DBX1, DBX2, DCAF10, DCAF11, DCAF12, DCAF12L1, DCAF12L2, DCAF13, DCAF15, DCAF16, DCAF17, DCAF4, DCAF4L1, DCAF4L2, DCAF5, DCAF6, DCAF7, DCAF8, DCAF8L1, DCAF8L2, DCAKD, DCANP1, DCBLD1, DCBLD2, DCC, DCD, DCDC1, DCDC2, DCDC2B, DCDC2C, DCHS1, DCHS2, DCK, DCLK1, DCLK2, DCLK3, DCLRE1A, DCLRE1B, DCLRE1C, DCN

Column: jitc-12-4-s003.pdf-80-DCP1A
Genes (47): DCP1B, DCP2, DCPS, DCST1, DCST2, DCSTAMP, DCT, DCTD, DCTN1, DCTN2, DCTN3, DCTN4, DCTN5, DCTN6, DCTPP1, DCUN1D1, DCUN1D2, DCUN1D3, DCUN1D4, DCUN1D5, DCX, DCXR, DDA1, DDAH1, DDAH2, DDB1, DDB2, DDC, DDHD1, DDHD2, DDI1, DDI2, DDIAS, DDIT3, DDIT4, DDIT4L, DDN, DDO, DDOST, DDR1, DDR2, DDRGK1, DDT, DDTL, DDX1, DDX10, DDX11

Column: jitc-12-4-s003.pdf-81-DDX17
Genes (50): DDX18, DDX19A, DDX19B, DDX20, DDX21, DDX23, DDX24, DDX25, DDX27, DDX28, DDX31, DDX39A, DDX39B, DDX3X, DDX3Y, DDX4, DDX41, DDX42, DDX43, DDX46, DDX47, DDX49, DDX5, DDX50, DDX51, DDX52, DDX53, DDX54, DDX55, DDX56, DDX59, DDX6, DDX60, DDX60L, DEAF1, DECR1, DECR2, DEDD, DEDD2, DEF6, DEF8, DEFA1, DEFA1B, DEFA3, DEFA4, DEFA5, DEFA6, DEFB1, INTS6L, RIGI

Column: jitc-12-4-s003.pdf-82-DEFB103B
Genes (51): DEFB104A, DEFB105B, DEFB106A, DEFB106B, DEFB107B, DEFB108B, DEFB109B, DEFB110, DEFB112, DEFB113, DEFB114, DEFB115, DEFB116, DEFB118, DEFB119, DEFB121, DEFB123, DEFB124, DEFB125, DEFB126, DEFB127, DEFB128, DEFB129, DEFB130A, DEFB131A, DEFB132, DEFB134, DEFB135, DEFB136, DEFB4A, DEFB4B, DEGS1, DEGS2, DEK, DENND1A, DENND1B, DENND1C, DENND2A, DENND2C, DENND2D, DENND3, DENND4A, DENND4B, DENND4C, DENND5A, DENND5B, DENND6A, DENND6B, DENR, DEPDC1, DEPDC1B

Column: jitc-12-4-s003.pdf-83-DEPDC4
Genes (52): DEPDC5, DEPDC7, DEPTOR, DERA, DERL1, DERL2, DERL3, DES, DESI1, DESI2, DET1, DEXI, DFFA, DFFB, DGAT1, DGAT2, DGAT2L6, DGCR2, DGCR6, DGCR6L, DGCR8, DGKA, DGKB, DGKD, DGKE, DGKG, DGKH, DGKI, DGKK, DGKQ, DGKZ, DGUOK, DHCR24, DHCR7, DHDDS, DHDH, DHFR, DHFR2, DHH, DHODH, DHPS, DHRS1, DHRS11, DHRS12, DHRS13, DHRS2, DHRS3, DHRS4, ESS2, GSDME, PJVK, WHRN

Column: jitc-12-4-s003.pdf-84-DHRS4-AS1
Genes (45): DHRS4L2, DHRS7, DHRS7B, DHRS7C, DHRS9, DHRSX, DHTKD1, DHX15, DHX16, DHX29, DHX30, DHX32, DHX33, DHX34, DHX35, DHX36, DHX37, DHX38, DHX40, DHX57, DHX58, DHX8, DHX9, DIABLO, DIAPH1, DIAPH2, DIAPH3, DICER1, DIDO1, DIMT1, DIO1, DIO2, DIO3, DIP2A, DIP2B, DIP2C, DIRAS1, DIRAS2, DIRAS3, DIS3, DIS3L, DIS3L2, DISC1, SLC49A4, UTP25

Column: jitc-12-4-s003.pdf-85-DISC2
Genes (30): DISP1, DISP2, DIXDC1, DKC1, DKK1, DKK2, DKK3, DKK4, DKKL1, DLAT, DLC1, DLD, DLEC1, DLEU7, DLG1, DLG2, DLG3, DLG4, DLG5, DLGAP1, DLGAP2, DLGAP3, DLGAP4, DLGAP5, DLK1, DLK2, DLL1, DLL3, DLL4, DLST

Column: jitc-12-4-s003.pdf-86-DLX1
Genes (52): DLX2, DLX3, DLX4, DLX5, DLX6, DMAP1, DMBT1, DMBX1, DMC1, DMD, DMGDH, DMKN, DMP1, DMPK, DMRT1, DMRT2, DMRT3, DMRTA1, DMRTA2, DMRTB1, DMRTC1, DMRTC1B, DMRTC2, DMTF1, DMTN, DMWD, DMXL1, DMXL2, DNA2, DNAAF1, DNAAF2, DNAAF3, DNAAF5, DNAH1, DNAH10, DNAH11, DNAH12, DNAH14, DNAH17, DNAH2, DNAH3, DNAH5, DNAH6, DNAH7, DNAH8, DNAH9, DNAI1, DNAI2, DNAJA1, DNAJA2, DNAJA3, DNAJA4

Column: jitc-12-4-s003.pdf-88-DNHD1
Genes (47): DNLZ, DNM1, DNM1L, DNM2, DNM3, DNMBP, DNMT1, DNMT3A, DNMT3B, DNMT3L, DNPEP, DNPH1, DNTT, DNTTIP1, DNTTIP2, DOC2A, DOC2B, DOCK1, DOCK10, DOCK11, DOCK2, DOCK3, DOCK4, DOCK5, DOCK6, DOCK7, DOCK8, DOCK9, DOHH, DOK1, DOK2, DOK3, DOK4, DOK5, DOK6, DOK7, DOLK, DOLPP1, DONSON, DOP1A, DOP1B, DOT1L, DPAGT1, DPCD, DPEP1, DPEP2, MUCL3

Column: jitc-12-4-s003.pdf-89-DPEP3
Genes (42): DPF1, DPF2, DPF3, DPH1, DPH2, DPH3, DPH5, DPH6, DPH7, DPM1, DPM2, DPM3, DPP10, DPP3, DPP4, DPP6, DPP7, DPP8, DPP9, DPPA2, DPPA3, DPPA4, DPPA5, DPRX, DPT, DPY19L1, DPY19L2, DPY19L3, DPY19L4, DPY30, DPYD, DPYS, DPYSL2, DPYSL3, DPYSL4, DPYSL5, DQX1, DR1, DRAM1, DRAM2, DRAP1, DRAXIN

Column: jitc-12-4-s003.pdf-91-DUOX1
Genes (52): DUOX2, DUOXA1, DUOXA2, DUS1L, DUS2, DUS3L, DUS4L, DUSP1, DUSP10, DUSP11, DUSP12, DUSP14, DUSP15, DUSP16, DUSP18, DUSP19, DUSP2, DUSP21, DUSP22, DUSP23, DUSP26, DUSP28, DUSP29, DUSP3, DUSP4, DUSP5, DUSP6, DUSP7, DUSP8, DUSP9, DUT, DUX4, DUXA, DVL1, DVL2, DVL3, DXO, DYDC1, DYDC2, DYM, DYNAP, DYNC1H1, DYNC1I1, DYNC1I2, DYNC1LI1, DYNC1LI2, DYNC2H1, DYNC2LI1, DYNLL1, DYNLL2, DYNLRB1, DYNLRB2

Column: jitc-12-4-s003.pdf-92-DYNLT1
Genes (53): DNAAF4, DYNLT3, DYRK1A, DYRK1B, DYRK2, DYRK3, DYRK4, DYSF, DYTN, DZANK1, DZIP1, DZIP1L, DZIP3, E2F1, E2F2, E2F3, E2F4, E2F5, E2F6, E2F7, E2F8, E4F1, EAF1, EAF2, EAPP, EARS2, EBAG9, EBF1, EBF2, EBF3, EBF4, EBI3, EBLN1, EBLN2, EBNA1BP2, EBP, EBPL, ECD, ECE1, ECE2, ECEL1, ECH1, ECHDC1, ECHDC2, ECHDC3, ECHS1, ECI1, ECI2, ECM1, ECM2, ECSCR, ECSIT, ECT2

Column: jitc-12-4-s003.pdf-94-EFHD2
Genes (45): EFNA1, EFNA2, EFNA3, EFNA4, EFNA5, EFNB1, EFNB2, EFNB3, EFR3A, EFR3B, EFS, EFTUD2, EGF, EGFL6, EGFL7, EGFL8, EGFLAM, EGFR, EGLN1, EGLN2, EGLN3, EGR1, EGR2, EGR3, EGR4, EHBP1, EHBP1L1, EHD1, EHD2, EHD3, EHD4, EHF, EHHADH, EHMT1, EHMT2, EI24, EID1, EID2, EID2B, EID3, EIF1, EIF1AD, EIF1AX, EIF1AY, EIF1B

Column: jitc-12-4-s003.pdf-95-EIF2A
Genes (54): EIF2AK1, EIF2AK2, EIF2AK3, EIF2AK4, EIF2B1, EIF2B2, EIF2B3, EIF2B4, EIF2B5, EIF2D, EIF2S1, EIF2S2, EIF2S3, EIF3A, EIF3B, EIF3C, EIF3CL, EIF3D, EIF3E, EIF3F, EIF3G, EIF3H, EIF3I, EIF3J, EIF3K, EIF3L, EIF3M, EIF4A1, EIF4A2, EIF4A3, EIF4B, EIF4E, EIF4E1B, EIF4E2, EIF4E3, EIF4EBP1, EIF4EBP2, EIF4EBP3, EIF4ENIF1, EIF4G1, EIF4G2, EIF4G3, EIF4H, EIF5, EIF5A, EIF5A2, EIF5AL1, EIF5B, EIF6, ELAC1, ELAC2, ELANE, ELAVL1, ELAVL2

Column: jitc-12-4-s003.pdf-96-ELAVL3
Genes (50): ELAVL4, ELF1, ELF2, ELF3, ELF4, ELF5, ELFN1, ELFN2, ELK1, ELK3, ELK4, ELL, ELL2, ELL3, ELMO1, ELMO2, ELMO3, ELMOD1, ELMOD2, ELMOD3, ELN, ELOF1, ELOVL1, ELOVL2, ELOVL3, ELOVL4, ELOVL5, ELOVL6, ELOVL7, ELP2, ELP3, ELP4, ELP5, ELP6, ELSPBP1, EMB, EMC1, EMC10, EMC2, EMC3, EMC4, EMC6, EMC7, EMC8, EMC9, EMCN, EMD, EME1, EME2, MIDEAS

Column: jitc-12-4-s003.pdf-97-EMG1
Genes (51): EMID1, EMILIN1, EMILIN2, EMILIN3, EML1, EML2, EML3, EML4, EML5, EML6, EMP1, EMP2, EMP3, EMX1, EMX2, EN1, EN2, ENAH, ENAM, ENC1, ENDOD1, ENDOG, ENDOU, ENDOV, ENG, ENGASE, ENHO, ENKD1, ENKUR, ENO1, ENO2, ENO3, ENO4, ENOPH1, ENOSF1, ENOX1, ENOX2, ENPEP, ENPP1, ENPP2, ENPP3, ENPP4, ENPP5, ENPP6, ENPP7, ENSA, ENTHD1, ENTPD1, ENTPD2, ENTPD3, TEPSIN

Column: jitc-12-4-s003.pdf-98-ENTPD3-AS1
Genes (49): ENTPD4, ENTPD5, ENTPD6, ENTPD7, ENTPD8, ENY2, EOGT, EOMES, EP300, EP400, EPAS1, EPB41, EPB41L1, EPB41L2, EPB41L3, EPB41L4A, EPB41L4B, EPB41L5, EPB42, EPC1, EPC2, EPCAM, EPDR1, EPG5, EPGN, EPHA1, EPHA10, EPHA2, EPHA3, EPHA4, EPHA5, EPHA6, EPHA7, EPHA8, EPHB1, EPHB2, EPHB3, EPHB4, EPHB6, EPHX1, EPHX2, EPHX3, EPHX4, EPM2A, EPM2AIP1, EPN1, EPN2, EPN3, EPO

Column: jitc-12-4-s003.pdf-99-EPOR
Genes (52): DLGAP2, EPPIN, EPPIN-WFDC6, EPPK1, EPRS1, EPS15, EPS15L1, EPS8, EPS8L1, EPS8L2, EPS8L3, EPSTI1, EPX, EPYC, EQTN, ERAL1, ERAP1, ERAP2, ERAS, ERBB2, ERBB3, ERBB4, ERBIN, ERC1, ERC2, ERCC1, ERCC2, ERCC3, ERCC4, ERCC5, ERCC6, ERCC6L, ERCC6L2, ERCC8, EREG, ERF, ERG, ERGIC1, ERGIC2, ERGIC3, ERH, ERI1, ERI2, ERI3, ERICH1, ERICH2, ERICH3, ERICH4, ERICH5, ERICH6, ERICH6B, SELENOI

Column: jitc-12-4-s003.pdf-100-ERLEC1
Genes (54): ERLIN1, ERLIN2, ERMAP, ERMARD, ERMN, ERMP1, ERN1, ERN2, ERO1A, ERO1B, ERP27, ERP29, ERP44, ERRFI1, ERV3-1, ERVFRD-1, ERVH48-1, ERVMER34-1, ERVV-1, ERVV-2, ESAM, ESCO1, ESCO2, ESD, ESF1, ESM1, ESPL1, ESPN, ESPNL, ESR1, ESR2, ESRP1, ESRP2, ESRRA, ESRRB, ESRRG, ESX1, ESYT1, ESYT2, ESYT3, ETAA1, ETF1, ETFA, ETFB, ETFDH, ETHE1, ETNK1, ETNK2, ETNPPL, ETS1, ETS2, ETV1, ETV2, ETV3

Column: jitc-12-4-s003.pdf-101-ETV3L
Genes (53): ETV4, ETV5, ETV6, ETV7, EVA1A, EVA1B, EVA1C, EVC, EVC2, EVI2A, EVI2B, EVI5, EVI5L, EVL, EVPL, EVPLL, EVX1, EVX2, EWSR1, EXD1, EXD2, EXD3, EXO1, EXO5, EXOC1, EXOC2, EXOC3, EXOC3L1, EXOC3L2, EXOC3L4, EXOC4, EXOC5, EXOC6, EXOC6B, EXOC7, EXOC8, EXOG, EXOSC1, EXOSC10, EXOSC2, EXOSC3, EXOSC4, EXOSC5, EXOSC6, EXOSC7, EXOSC8, EXOSC9, EXPH5, EXT1, EXT2, EXTL1, EXTL2, EXTL3

Column: jitc-12-4-s003.pdf-102-EXTL3-AS1
Genes (52): EYA1, EYA2, EYA3, EYA4, EYS, EZH1, EZH2, EZR, F10, F11, F11R, F12, F13A1, F13B, F2, F2R, F2RL1, F2RL2, F2RL3, F3, F5, F7, F8, F8A1, F8A2, F8A3, F9, FA2H, FAAH, FAAH2, FAAP100, FAAP20, FAAP24, FABP1, FABP12, FABP2, FABP3, FABP4, FABP5, FABP6, FABP7, FABP9, FADD, FADS1, FADS2, FADS3, FADS6, FAF1, FAF2, FAH, FAHD1, FAHD2A

Column: jitc-12-4-s003.pdf-103-FAHD2B
Genes (50): C1QTNF12, EEIG1, EEIG2, ERFE, FAIM, FAIM2, FAM107A, FAM107B, FAM110A, FAM110B, FAM110C, FAM110D, FAM111A, FAM111B, FAM114A1, FAM114A2, FAM117A, FAM117B, FAM120A, FAM120AOS, FAM120B, FAM120C, FAM124A, FAM124B, FAM131A, FAM131B, FAM131C, FAM133A, FAM133B, HYCC1, HYCC2, NIBAN1, NIBAN2, NIBAN3, OTULINL, PABIR1, PABIR2, PABIR3, PHETA1, PHETA2, RAMAC, RFLNA, RFLNB, RTL8A, RTL8B, RTL8C, SIRAL1, SIRAL2, VCF1, VCF2

Column: jitc-12-4-s003.pdf-104-FAM134A
Genes (41): ALKAL1, ALKAL2, CIMIP2A, CIMIP2B, FAM135A, FAM135B, FAM13A, FAM13B, FAM13C, FAM149A, FAM149B1, FAM151A, FAM151B, FAM153A, FAM156A, FAM156B, FAM161A, FAM161B, FAM162A, FAM162B, FAM163A, FAM163B, FAM167A, FAM167B, FAM168A, FAM168B, FAM169A, FAM170A, FAM170B, FAM171A1, FHIP1A, FHIP1B, FHIP2A, FHIP2B, NALF1, NALF2, RETREG1, RETREG3, SHISAL2A, SHISAL2B, TIMCC

Column: jitc-12-4-s003.pdf-105-FAM171A2
Genes (48): ABRAXAS1, ABRAXAS2, ANTKMT, ARB2A, ATPSCKMT, CFAP144, ENTREP1, ENTREP2, ENTREP3, FAM171B, FAM174A, FAM174B, FAM177A1, FAM177B, FAM178B, FAM180A, FAM180B, FAM181A, FAM181B, FAM184A, FAM184B, FAM185A, FAM186A, FAM186B, FAM187B, FAM193A, FAM193B, FAM199X, FAM204A, GASK1A, GASK1B, INSYN2A, INSYN2B, MCRIP1, MCRIP2, MINDY3, MINDY4, PSME3IP1, SLF2, TAFA1, TAFA2, TAFA3, TAFA4, TAFA5, TOGARAM1, TOGARAM2, ZBED11, ZBED8L

Column: jitc-12-4-s003.pdf-106-FAM205A
Genes (37): ABITRAM, ATOSA, ATOSB, FAM209A, FAM209B, FAM20A, FAM20B, FAM20C, FAM216A, FAM216B, FAM217A, FAM217B, FAM219A, FAM219B, FAM220A, FAM221A, FAM221B, FAM222A, FAM222B, FAM227A, FAM227B, FAM228A, FAM228B, FAM229A, FAM229B, FAM24A, INKA1, INKA2, MIMS1, MIMS2, PRXL2A, PRXL2B, SLX9, SPATA31F3, TASOR, TASOR2, WASHC2C

Column: jitc-12-4-s003.pdf-107-FAM24B
Genes (41): CALHM4, CALHM5, CALHM6, CCNQ, CYRIA, CYRIB, DENND10, FAM25A, FAM25C, FAM25G, FAM32A, FAM3A, FAM3B, FAM3C, FAM3D, FAM43A, FAM43B, FAM47A, FAM47B, FAM47C, FAM47E, FAM47E-STBD1, FAM50A, FAM50B, FAM53A, FAM53B, FAM53C, MINDY1, MINDY2, PIMREG, RIPOR1, RIPOR2, RIPOR3, SHLD2, SINHCAF, TENT5A, TENT5B, TENT5C, TENT5D, TLCD3A, TLCD3B

Column: jitc-12-4-s003.pdf-108-FAM66D
Genes (39): DIPK1A, DIPK1B, DIPK1C, FAM76A, FAM76B, FAM78A, FAM78B, FAM81A, FAM81B, FAM86B1, FAM86B2, FAM89A, FAM89B, FAM8A1, GARIN1A, GARIN1B, GARIN2, GARIN3, GARIN4, GARIN5A, GARIN5B, GARIN6, IQANK1, LRATD1, LRATD2, MIGA1, MIGA2, RUMY1, RUMY2, RUMY3, RUMY4, SACK1A, SACK1B, SACK1C, SACK1D, SACK1E, SACK1F, SACK1G, SACK1H

Column: jitc-12-4-s003.pdf-109-FAM90A1
Genes (44): CIAO2A, CIAO2B, CIBAR1, CIBAR2, FAM90A10, FAM90A7, FAM91A1, FAM9A, FAM9B, FAM9C, FAN1, FANCA, FANCB, FANCC, FANCD2, FANCD2OS, FANCE, FANCF, FANCG, FANCI, FANCL, FANCM, FANK1, FAP, FAR1, FAR2, FARP1, FARP2, FARS2, FARSA, FARSB, FAS, FASLG, FASN, FASTK, FASTKD1, FASTKD2, FASTKD3, FASTKD5, FAT1, FAT2, TSLIG3A, TSLIG3B, TSLIG3C

Column: jitc-12-4-s003.pdf-110-FAT3
Genes (53): FAT4, FATE1, FAU, FAXC, FAXDC2, FBF1, FBH1, FBL, FBLIM1, FBLL1, FBLN1, FBLN2, FBLN5, FBLN7, FBN1, FBN2, FBN3, FBP1, FBP2, FBRS, FBRSL1, FBXL12, FBXL13, FBXL14, FBXL15, FBXL16, FBXL17, FBXL18, FBXL19, FBXL2, FBXL20, FBXL22, FBXL3, FBXL4, FBXL5, FBXL6, FBXL7, FBXL8, FBXO10, FBXO11, FBXO15, FBXO16, FBXO17, FBXO2, FBXO21, FBXO22, FBXO24, FBXO25, FBXO27, FBXO28, FBXO3, FBXO30, FBXO31

Column: jitc-12-4-s003.pdf-111-FBXO32
Genes (54): FBXO33, FBXO34, FBXO36, FBXO38, FBXO39, FBXO4, FBXO40, FBXO41, FBXO42, FBXO43, FBXO44, FBXO45, FBXO46, FBXO47, FBXO48, FBXO5, FBXO6, FBXO7, FBXO8, FBXO9, FBXW10, FBXW11, FBXW12, FBXW2, FBXW4, FBXW5, FBXW7, FBXW8, FBXW9, FCAMR, FCAR, FCER1A, FCER1G, FCER2, FCF1, FCGBP, FCGR1A, FCGR2A, FCGR2B, FCGR2C, FCGR3A, FCGR3B, FCGRT, FCHO1, FCHO2, FCHSD1, FCHSD2, FCMR, FCN1, FCN2, FCN3, FCRL1, FCRL2, FCRL3

Column: jitc-12-4-s003.pdf-112-FCRL4
Genes (47): FCRL5, FCRL6, FCRLA, FCRLB, FDCSP, FDFT1, FDPS, FDX1, FDX2, FDXACB1, FDXR, FECH, FEM1A, FEM1B, FEM1C, FEN1, FER, FER1L5, FER1L6, FERD3L, FERMT1, FERMT2, FERMT3, FES, FETUB, FEV, FEZ1, FEZ2, FEZF1, FEZF2, FFAR1, FFAR2, FFAR3, FFAR4, FGA, FGB, FGD1, FGD2, FGD3, FGD4, FGD5, FGD6, FGF1, FGF10, FGF11, FGF12, FGF13

Column: jitc-12-4-s003.pdf-113-FGF13-AS1
Genes (54): CEP43, FGF14, FGF16, FGF17, FGF18, FGF19, FGF2, FGF20, FGF21, FGF22, FGF23, FGF3, FGF4, FGF5, FGF6, FGF7, FGF8, FGF9, FGFBP1, FGFBP2, FGFBP3, FGFR1, FGFR1OP2, FGFR2, FGFR3, FGFR4, FGFRL1, FGG, FGGY, FGL1, FGL2, FGR, FH, FHAD1, FHDC1, FHIT, FHL1, FHL2, FHL3, FHL5, FHOD1, FHOD3, FIBCD1, FIBIN, FIBP, FICD, FIG4, FIGLA, FIGN, FIGNL1, FIGNL2, FILIP1, FILIP1L, VEGFD

Column: jitc-12-4-s003.pdf-116-FMR1-AS1
Genes (50): CEP20, FMR1NB, FN1, FN3K, FN3KRP, FNBP1, FNBP1L, FNBP4, FNDC1, FNDC3A, FNDC3B, FNDC4, FNDC5, FNDC7, FNDC8, FNDC9, FNIP1, FNIP2, FNTA, FNTB, FOCAD, FOLH1, FOLR1, FOLR2, FOLR3, FOS, FOSB, FOSL1, FOSL2, FOXA1, FOXA2, FOXA3, FOXB1, FOXB2, FOXC1, FOXC2, FOXD1, FOXD2, FOXD3, FOXD4, FOXD4L1, FOXD4L3, FOXD4L4, FOXD4L5, FOXD4L6, FOXE1, FOXE3, FOXF1, FOXF2, FOXG1

Column: jitc-12-4-s003.pdf-117-FOXH1
Genes (50): FOXI1, FOXI2, FOXI3, FOXJ1, FOXJ2, FOXJ3, FOXK1, FOXK2, FOXL1, FOXL2, FOXL2NB, FOXM1, FOXN1, FOXN2, FOXN3, FOXN4, FOXO1, FOXO3, FOXO3B, FOXO4, FOXO6, FOXP1, FOXP2, FOXP3, FOXP4, FOXQ1, FOXR1, FOXR2, FOXRED1, FOXRED2, FOXS1, FPGS, FPGT, FPGT-TNNI3K, FPR1, FPR2, FPR3, FRA10AC1, FRAS1, FRAT1, FRAT2, FREM1, FREM2, FREM3, FRG1, FRG2, FRG2B, FRG2C, FRK, FRMD1

Column: jitc-12-4-s003.pdf-118-FRMD3
Genes (46): FRMD4A, FRMD4B, FRMD5, FRMD6, FRMD7, FRMD8, FRMPD1, FRMPD2, FRMPD3, FRMPD4, FRRS1, FRRS1L, FRS2, FRS3, FRY, FRYL, FRZB, FSBP, FSCB, FSCN1, FSCN2, FSCN3, FSD1, FSD1L, FSD2, FSHB, FSHR, FSIP1, FSIP2, FST, FSTL1, FSTL3, FSTL4, FSTL5, FTCD, FTCDNL1, FTH1, FTHL17, FTL, FTMT, FTO, FTSJ1, FTSJ3, FUBP1, FUBP3, MRM2

Column: jitc-12-4-s003.pdf-119-FUCA1
Genes (54): FCSK, FUCA2, FUNDC1, FUNDC2, FUOM, FURIN, FUS, FUT1, FUT2, FUT3, FUT4, FUT5, FUT6, FUT7, FUT8, FUT9, FUZ, FXN, FXR1, FXR2, FXYD1, FXYD2, FXYD3, FXYD4, FXYD5, FXYD6, FXYD6-FXYD2, FXYD7, FYB1, FYCO1, FYN, FYTTD1, FZD1, FZD10, FZD2, FZD3, FZD4, FZD5, FZD6, FZD7, FZD8, FZD9, FZR1, G0S2, G2E3, G3BP1, G3BP2, G6PC1, G6PC2, G6PC3, G6PD, GAA, POFUT3, POFUT4

Column: jitc-12-4-s003.pdf-120-GAB1
Genes (51): GAB2, GAB3, GAB4, GABARAP, GABARAPL1, GABARAPL2, GABBR1, GABBR2, GABPA, GABPB1, GABPB2, GABRA1, GABRA2, GABRA3, GABRA4, GABRA5, GABRA6, GABRB1, GABRB2, GABRB3, GABRD, GABRE, GABRG1, GABRG2, GABRG3, GABRP, GABRQ, GABRR1, GABRR2, GABRR3, GAD1, GAD2, GADD45A, GADD45B, GADD45G, GADD45GIP1, GADL1, GAGE1, GAGE10, GAGE12B, GAGE12C, GAGE12D, GAGE12E, GAGE12F, GAGE12H, GAGE12I, GAGE12J, GAGE13, GAGE2A, GAGE2B, GAGE2C

Column: jitc-12-4-s003.pdf-121-GAGE2D
Genes (55): GAGE2E, GAGE4, GAGE5, GAGE6, GAGE7, GAGE8, GAK, GAL, GAL3ST1, GAL3ST2, GAL3ST3, GAL3ST4, GALC, GALE, GALK1, GALK2, GALM, GALNS, GALNT1, GALNT10, GALNT11, GALNT12, GALNT13, GALNT14, GALNT15, GALNT16, GALNT18, GALNT2, GALNT3, GALNT4, GALNT5, GALNT6, GALNT7, GALNT8, GALNT9, GALNTL5, GALNTL6, GALP, GALR1, GALR2, GALR3, GALT, GAMT, GAN, GANAB, GANC, GAP43, GAPDH, GAPDHS, GAPT, GAPVD1, GAR1, GAREM1, GAREM2, GARNL3

Column: jitc-12-4-s003.pdf-122-GART
Genes (44): CASTOR1, CASTOR2, DRC4, GAS1, GAS2, GAS2L1, GAS2L2, GAS2L3, GAS6, GAS7, GAST, GATA1, GATA2, GATA3, GATA4, GATA5, GATA6, GATAD1, GATAD2A, GATAD2B, GATB, GATC, GATM, GBA1, GBA2, GBA3, GBE1, GBF1, GBGT1, GBP1, GBP2, GBP3, GBP4, GBP5, GBP6, GBP7, GBX1, GBX2, GC, GCA, GCAT, GCC1, GCC2, NIPSNAP2

Column: jitc-12-4-s003.pdf-123-GCDH
Genes (53): GCFC2, GCG, GCGR, GCH1, GCHFR, GCK, GCKR, GCLC, GCLM, GCM1, GCM2, GCN1, GCNT1, GCNT2, GCNT3, GCNT4, GCNT7, GCOM1, GCSAM, GCSAML, GCSH, GDA, GDAP1, GDAP1L1, GDAP2, GDE1, GDF10, GDF11, GDF15, GDF2, GDF3, GDF5, GDF6, GDF7, GDF9, GDI1, GDI2, GDNF, GDPD1, GDPD2, GDPD3, GDPD4, GDPD5, GDPGP1, GEM, GEMIN2, GEMIN4, GEMIN5, GEMIN6, GEMIN7, GEMIN8, GEN1, GET4

Column: jitc-12-4-s003.pdf-124-GFAP
Genes (51): GFER, GFI1, GFI1B, GFM1, GFM2, GFOD1, GFOD2, GFPT1, GFPT2, GFRA1, GFRA2, GFRA3, GFRA4, GFRAL, GFY, GGA1, GGA2, GGA3, GGACT, GGCT, GGCX, GGH, GGN, GGNBP2, GGPS1, GGT1, GGT5, GGT6, GGT7, GGTA1, GGTLC1, GGTLC2, GH1, GH2, GHDC, GHITM, GHR, GHRH, GHRHR, GHRL, GHSR, GID4, GID8, GIGYF1, GIGYF2, GIMAP1, GIMAP1-GIMAP5, GIMAP2, GIMAP4, GIMAP5, GIMAP6

Column: jitc-12-4-s003.pdf-125-GIMAP7
Genes (56): GIMAP8, GIMD1, GIN1, GINM1, GINS1, GINS2, GINS3, GINS4, GIP, GIPC1, GIPC2, GIPC3, GIPR, GIT1, GIT2, GJA1, GJA10, GJA3, GJA4, GJA5, GJA8, GJA9, GJB1, GJB2, GJB3, GJB4, GJB5, GJB6, GJB7, GJC1, GJC2, GJC3, GJD2, GJD3, GJD4, GK, GK2, GK3, GK5, GKAP1, GKN1, GKN2, GLA, GLB1, GLB1L, GLB1L2, GLB1L3, GLCCI1, GLCE, GLDC, GLDN, GLE1, GLG1, GLI1, GLI2, GLI3

Column: jitc-12-4-s003.pdf-126-GLI4
Genes (47): BICRA, BICRAL, GLIPR1, GLIPR1L1, GLIPR1L2, GLIPR2, GLIS1, GLIS2, GLIS3, GLMN, GLMP, GLO1, GLOD4, GLOD5, GLP1R, GLP2R, GLRA1, GLRA2, GLRA3, GLRB, GLRX, GLRX2, GLRX3, GLRX5, GLS, GLS2, GLT1D1, GLT6D1, GLT8D1, GLT8D2, GLTP, GLTPD2, GLUD1, GLUD2, GLUL, GLYAT, GLYATL1, GLYATL2, GLYATL3, GLYCTK, GLYR1, GM2A, GMCL1, GMCL2, GMDS, GMEB1, NOP53

Column: jitc-12-4-s003.pdf-127-GMEB2
Genes (54): GMFB, GMFG, GMIP, GML, GMNC, GMNN, GMPPA, GMPPB, GMPR, GMPR2, GMPS, GNA11, GNA12, GNA13, GNA14, GNA15, GNAI1, GNAI2, GNAI3, GNAL, GNAO1, GNAQ, GNAS, GNAT1, GNAT2, GNAT3, GNAZ, GNB1, GNB1L, GNB2, GNB3, GNB4, GNB5, GNE, GNG10, GNG11, GNG12, GNG13, GNG2, GNG3, GNG4, GNG5, GNG7, GNG8, GNGT1, GNGT2, GNL1, GNL2, GNL3, GNL3L, GNLY, GNMT, GNPAT, RACK1

Column: jitc-12-4-s003.pdf-128-GNPDA1
Genes (42): GNPDA2, GNPNAT1, GNPTAB, GNPTG, GNRH1, GNRH2, GNRHR, GNS, GOLGA1, GOLGA2, GOLGA3, GOLGA4, GOLGA5, GOLGA6A, GOLGA6B, GOLGA6C, GOLGA6D, GOLGA6L1, GOLGA6L10, GOLGA6L2, GOLGA6L22, GOLGA6L4, GOLGA6L6, GOLGA6L7, GOLGA6L9, GOLGA7, GOLGA7B, GOLGA8A, GOLGA8B, GOLGA8F, GOLGA8G, GOLGA8H, GOLGA8J, GOLGA8K, GOLGA8M, GOLGA8N, GOLGA8O, GOLGA8R, GOLGA8S, GOLGA8T, GOLGB1, GOLIM4

Column: jitc-12-4-s003.pdf-129-GOLM1
Genes (53): GOLPH3, GOLPH3L, GOLT1A, GOLT1B, GON4L, GOPC, GORAB, GORASP1, GORASP2, GOSR1, GOSR2, GOT1, GOT1L1, GOT2, GP1BA, GP1BB, GP2, GP5, GP6, GP9, GPA33, GPAA1, GPALPP1, GPAM, GPANK1, GPAT2, GPATCH1, GPATCH11, GPATCH2, GPATCH2L, GPATCH3, GPATCH4, GPATCH8, GPBAR1, GPBP1, GPBP1L1, GPC1, GPC2, GPC3, GPC4, GPC5, GPC6, GPCPD1, GPD1, GPD1L, GPD2, GPER1, GPHA2, GPHB5, GPHN, GPI, GPIHBP1, GPKOW

Column: jitc-12-4-s003.pdf-130-GPLD1
Genes (55): ACKR5, CMKLR2, GPM6A, GPM6B, GPN1, GPN2, GPN3, GPNMB, GPR101, GPR107, GPR108, GPR119, GPR12, GPR132, GPR135, GPR137, GPR137B, GPR137C, GPR139, GPR141, GPR142, GPR143, GPR146, GPR148, GPR149, GPR15, GPR150, GPR151, GPR152, GPR153, GPR155, GPR156, GPR157, GPR158, GPR160, GPR161, GPR162, GPR17, GPR171, GPR173, GPR174, GPR176, GPR179, GPR18, GPR180, GPR183, GPR19, GPR20, GPR21, GPR22, GPR25, GPR26, GPR27, GPR3, GPR31

Column: jitc-12-4-s003.pdf-131-GPR32
Genes (57): GPHRA, GPHRB, GPR33, GPR34, GPR35, GPR37, GPR37L1, GPR39, GPR4, GPR45, GPR50, GPR52, GPR55, GPR6, GPR61, GPR62, GPR63, GPR65, GPR68, GPR75, GPR75-ASB3, GPR78, GPR82, GPR83, GPR84, GPR85, GPR87, GPR88, GPRASP1, GPRASP2, GPRC5A, GPRC5B, GPRC5C, GPRC5D, GPRC6A, GPRIN1, GPRIN2, GPRIN3, GPS1, GPS2, GPSM1, GPSM2, GPSM3, GPT, GPT2, GPX1, GPX2, GPX3, GPX4, GPX5, GPX6, GPX7, GPX8, GRAMD1A, GRAMD1B, GRAMD1C, GRAMD2A

Column: jitc-12-4-s003.pdf-132-GRAMD3
Genes (53): GRAMD4, GRAP, GRAP2, GRAPL, GRB10, GRB14, GRB2, GRB7, GREB1, GREB1L, GREM1, GREM2, GRHL1, GRHL2, GRHL3, GRHPR, GRIA1, GRIA2, GRIA3, GRIA4, GRID1, GRID2, GRID2IP, GRIFIN, GRIK1, GRIK2, GRIK3, GRIK4, GRIK5, GRIN1, GRIN2A, GRIN2B, GRIN2C, GRIN2D, GRIN3A, GRIN3B, GRINA, GRIP1, GRIP2, GRIPAP1, GRK1, GRK4, GRK5, GRK6, GRK7, GRM1, GRM2, GRM3, GRM4, GRM5, GRM6, GRM7, TAMALIN

Column: jitc-12-4-s003.pdf-133-GRM7-AS1
Genes (46): GRM8, GRN, GRP, GRPEL1, GRPEL2, GRPR, GRSF1, GRTP1, GRWD1, GRXCR1, GRXCR2, GSAP, GSC, GSC2, GSDMA, GSDMB, GSDMC, GSDMD, GSE1, GSG1, GSG1L, GSK3A, GSK3B, GSKIP, GSN, GSPT1, GSPT2, GSR, GSS, GSTA1, GSTA2, GSTA3, GSTA4, GSTA5, GSTCD, GSTK1, GSTM1, GSTM2, GSTM3, GSTM4, GSTM5, GSTO1, GSTO2, GSTP1, HASPIN, TMEM225B

Column: jitc-12-4-s003.pdf-134-GSTT1
Genes (48): GSTT2, GSTT2B, GSTT4, GSTZ1, GSX1, GSX2, GTF2A1, GTF2A1L, GTF2A2, GTF2B, GTF2E1, GTF2E2, GTF2F1, GTF2F2, GTF2H1, GTF2H2, GTF2H2C, GTF2H2C_2, GTF2H3, GTF2H4, GTF2H5, GTF2I, GTF2IRD1, GTF2IRD2, GTF2IRD2B, GTF3A, GTF3C1, GTF3C2, GTF3C3, GTF3C4, GTF3C5, GTF3C6, GTPBP1, GTPBP10, GTPBP2, GTPBP3, GTPBP4, GTPBP6, GTPBP8, GTSE1, GTSF1, GTSF1L, GUCA1A, GUCA1B, GUCA1C, GUCA2A, GUCA2B, QTMAN

Column: jitc-12-4-s003.pdf-135-GUCD1
Genes (41): GUCY1A1, GUCY1A2, GUCY1B1, GUCY2C, GUCY2D, GUCY2F, GUF1, GUK1, GULP1, GUSB, GXYLT1, GXYLT2, GYG1, GYG2, GYPA, GYPB, GYPC, GYPE, GYS1, GYS2, GZF1, GZMA, GZMB, GZMH, GZMK, GZMM, H1-0, H1-10, H1-7, H1-8, H2AB1, H2AB2, H2AB3, H2AJ, H2AX, H2AZ1, H2AZ2, H2BW2, LARGE2, MACROH2A1, MACROH2A2

Column: jitc-12-4-s003.pdf-136-H2BFWT
Genes (47): H3-3A, H3-3B, H3-5, H6PD, HAAO, HABP2, HABP4, HACD1, HACD2, HACD3, HACD4, HACE1, HACL1, HADH, HADHA, HADHB, HAGH, HAGHL, HAL, HAMP, HAND1, HAND2, HAO1, HAO2, HAP1, HAPLN1, HAPLN2, HAPLN3, HAPLN4, HARBI1, HARS1, HARS2, HAS1, HAS2, HAS3, HAT1, HAUS1, HAUS2, HAUS3, HAUS4, HAUS5, HAUS6, HAUS7, HAUS8, HAVCR1, HAVCR2, HAX1

Column: jitc-12-4-s003.pdf-137-HBA1
Genes (38): HBA2, HBB, HBD, HBE1, HBEGF, HBG1, HBG2, HBM, HBP1, HBQ1, HBS1L, HBZ, HCAR1, HCAR2, HCAR3, HCCS, HCFC1, HCFC1R1, HCFC2, HCK, HCLS1, HCN1, HCN2, HCN3, HCN4, HCRT, HCRTR1, HCRTR2, HCST, HDAC1, HDAC10, HDAC11, HDAC2, HDAC3, HDAC4, HDAC5, HDAC6, HDAC7

Column: jitc-12-4-s003.pdf-138-HDAC8
Genes (49): HDAC9, HDC, HDDC2, HDDC3, HDGF, HDGFL1, HDGFL2, HDGFL3, HDHD2, HDHD3, HDLBP, HDX, HEATR1, HEATR3, HEATR4, HEATR5A, HEATR5B, HEATR6, HEATR9, HEBP1, HEBP2, HECA, HECTD1, HECTD2, HECTD3, HECTD4, HECW1, HECW2, HEG1, HELB, HELLS, HELQ, HELT, HELZ, HELZ2, HEMGN, HEMK1, HENMT1, HEPACAM, HEPACAM2, HEPH, HEPHL1, HEPN1, HERC1, HERC2, HERC3, HERC4, HERC5, PUDP

Column: jitc-12-4-s003.pdf-139-HERC6
Genes (49): HERPUD1, HERPUD2, HES1, HES2, HES3, HES4, HES5, HES6, HES7, HESX1, HEXA, HEXB, HEXD, HEXIM1, HEXIM2, HEY1, HEY2, HEYL, HFE, HFM1, HGD, HGF, HGFAC, HGH1, HGS, HGSNAT, HHAT, HHATL, HHEX, HHIP, HHIPL1, HHIPL2, HHLA1, HHLA2, HIBADH, HIBCH, HIC1, HIC2, HID1, HIF1A, HIF1AN, HIF3A, HIGD1A, HIGD1B, HIGD1C, HIGD2A, HJV, SLC71A1, SLC71A2

Column: jitc-12-4-s003.pdf-140-HIGD2B
Genes (49): H1-1, H1-2, H1-3, H1-4, H1-5, H1-6, H2AC1, H2AC11, H2AC12, H2AC13, H2AC14, H2AC15, H2AC16, H2AC17, H2AC4, H2AC6, H2AC7, H2AC8, H2BC1, H2BC11, H2BC12, H2BC13, H2BC14, H2BC15, H2BC17, H2BC3, H2BC5, H2BC9, H3C1, H3C10, H3C2, H3C3, H3C4, H3C6, H3C7, H3C8, HILPDA, HINFP, HINT1, HINT2, HINT3, HIP1, HIP1R, HIPK1, HIPK2, HIPK3, HIPK4, HIRA, HIRIP3

Column: jitc-12-4-s003.pdf-141-HIST1H3I
Genes (54): H2AC18, H2AC19, H2AC20, H2AC21, H2AC25, H2BC18, H2BC21, H2BC26, H3-4, H3C12, H3C13, H3C14, H3C15, H4C1, H4C11, H4C12, H4C13, H4C14, H4C15, H4C16, H4C2, H4C3, H4C4, H4C5, H4C6, H4C7, H4C8, H4C9, HIVEP1, HIVEP2, HIVEP3, HJURP, HK1, HK2, HK3, HKDC1, HLA-A, HLA-B, HLA-C, HLA-DMA, HLA-DMB, HLA-DOA, HLA-DOB, HLA-DPA1, HLA-DPB1, HLA-DQA1, HLA-DQA2, HLA-DQB1, HLA-DQB2, HLA-DRA, HLA-DRB1, HLA-DRB3, HLA-DRB4, ZNF875

Column: jitc-12-4-s003.pdf-142-HLA-DRB5
Genes (45): ARHGAP45, HFE, HLA-E, HLA-F, HLA-G, HLCS, HLF, HLTF, HLX, HM13, HMBOX1, HMBS, HMCES, HMCN1, HMCN2, HMG20A, HMG20B, HMGA1, HMGA2, HMGB1, HMGB2, HMGB3, HMGB4, HMGCL, HMGCLL1, HMGCR, HMGCS1, HMGCS2, HMGN1, HMGN2, HMGN3, HMGN4, HMGN5, HMGXB3, HMGXB4, HMHB1, HMMR, HMOX1, HMOX2, HMSD, HMX1, HMX2, HMX3, JPT1, NSG2

Column: jitc-12-4-s003.pdf-144-HOXA1
Genes (45): HOXA10, HOXA11, HOXA13, HOXA2, HOXA3, HOXA4, HOXA5, HOXA6, HOXA7, HOXA9, HOXB1, HOXB13, HOXB2, HOXB3, HOXB4, HOXB5, HOXB6, HOXB7, HOXB8, HOXB9, HOXC10, HOXC11, HOXC12, HOXC13, HOXC4, HOXC5, HOXC6, HOXC8, HOXC9, HOXD1, HOXD10, HOXD11, HOXD12, HOXD13, HOXD3, HOXD4, HOXD8, HOXD9, HP, HP1BP3, HPCA, HPCAL1, HPCAL4, HPD, HPDL

Column: jitc-12-4-s003.pdf-145-HPGD
Genes (47): HPGDS, HPN, HPR, HPRT1, HPS1, HPS3, HPS4, HPS5, HPS6, HPSE, HPSE2, HPX, HR, HRAS, HRC, HRCT1, HRG, HRH1, HRH2, HRH3, HRH4, HRK, HRNR, HS1BP3, HS2ST1, HS3ST1, HS3ST2, HS3ST3A1, HS3ST3B1, HS3ST4, HS3ST5, HS3ST6, HS6ST1, HS6ST2, HS6ST3, HSBP1, HSBP1L1, HSCB, HSD11B1, HSD11B1L, HSD11B2, HSD17B1, HSD17B10, PLAAT1, PLAAT2, PLAAT5, RIDA

Column: jitc-12-4-s003.pdf-146-HSD17B11
Genes (49): HSD17B12, HSD17B13, HSD17B14, HSD17B2, HSD17B3, HSD17B4, HSD17B6, HSD17B7, HSD17B8, HSD3B1, HSD3B2, HSD3B7, HSDL1, HSDL2, HSF1, HSF2, HSF2BP, HSF4, HSF5, HSFX1, HSFX2, HSFY1, HSFY2, HSH2D, HSP90AA1, HSP90AB1, HSP90B1, HSPA12A, HSPA12B, HSPA13, HSPA14, HSPA1A, HSPA1B, HSPA1L, HSPA2, HSPA4, HSPA4L, HSPA5, HSPA6, HSPA8, HSPA9, HSPB1, HSPB2, HSPB3, HSPB6, HSPB7, HSPB8, HSPB9, IFT25

Column: jitc-12-4-s003.pdf-147-HSPBAP1
Genes (48): H2AP, HSPBP1, HSPD1, HSPE1, HSPE1-MOB4, HSPG2, HSPH1, HTATIP2, HTATSF1, HTN1, HTN3, HTR1A, HTR1B, HTR1D, HTR1E, HTR1F, HTR2A, HTR2B, HTR2C, HTR3A, HTR3B, HTR3C, HTR3D, HTR3E, HTR4, HTR5A, HTR6, HTR7, HTRA1, HTRA2, HTRA3, HTRA4, HTT, HUNK, HUS1, HUS1B, HUWE1, HVCN1, HYAL1, HYAL2, HYAL3, HYAL4, HYDIN, HYI, HYKK, HYLS1, HYOU1, HYPK

Column: jitc-12-4-s003.pdf-148-IAH1
Genes (53): CILK1, IAPP, IARS1, IARS2, IBA57, IBSP, IBTK, ICA1, ICA1L, ICAM1, ICAM2, ICAM3, ICAM4, ICAM5, ICE1, ICE2, ICMT, ICOS, ICOSLG, ID1, ID2, ID3, ID4, IDE, IDH1, IDH2, IDH3A, IDH3B, IDH3G, IDI1, IDI2, IDNK, IDO1, IDO2, IDS, IDUA, IER2, IER3, IER3IP1, IER5, IER5L, IFFO1, IFFO2, IFI16, IFI27, IFI27L1, IFI27L2, IFI30, IFI35, IFI44, IFI44L, IFI6, MRPL58

Column: jitc-12-4-s003.pdf-149-IFIH1
Genes (53): IFIT1, IFIT1B, IFIT2, IFIT3, IFIT5, IFITM1, IFITM10, IFITM2, IFITM3, IFITM5, IFNA1, IFNA10, IFNA13, IFNA14, IFNA16, IFNA17, IFNA2, IFNA21, IFNA4, IFNA5, IFNA6, IFNA7, IFNA8, IFNAR1, IFNAR2, IFNB1, IFNE, IFNG, IFNGR1, IFNGR2, IFNK, IFNL1, IFNL2, IFNL3, IFNL4, IFNLR1, IFNW1, IFRD1, IFRD2, IFT122, IFT140, IFT172, IFT20, IFT22, IFT27, IFT43, IFT46, IFT52, IFT57, IFT74, IFT80, IFT81, IFT88

Column: jitc-12-4-s003.pdf-150-IGBP1
Genes (51): ELP1, IGDCC3, IGDCC4, IGF1, IGF1R, IGF2, IGF2BP1, IGF2BP2, IGF2BP3, IGF2R, IGFALS, IGFBP1, IGFBP2, IGFBP3, IGFBP4, IGFBP5, IGFBP6, IGFBP7, IGFBPL1, IGFL1, IGFL2, IGFL3, IGFL4, IGFLR1, IGFN1, IGHMBP2, IGIP, IGLL1, IGLL5, IGLON5, IGSF1, IGSF10, IGSF11, IGSF21, IGSF22, IGSF23, IGSF3, IGSF5, IGSF6, IGSF8, IGSF9, IGSF9B, IHH, IK, IKBIP, IKBKB, IKBKE, IKBKG, IKZF1, IKZF2, IKZF3

Column: jitc-12-4-s003.pdf-151-IKZF4
Genes (53): IKZF5, IL10, IL10RA, IL10RB, IL11, IL11RA, IL12A, IL12B, IL12RB1, IL12RB2, IL13, IL13RA1, IL13RA2, IL15, IL15RA, IL16, IL17A, IL17B, IL17C, IL17D, IL17F, IL17RA, IL17RB, IL17RC, IL17RD, IL17RE, IL17REL, IL18, IL18BP, IL18R1, IL18RAP, IL19, IL1A, IL1B, IL1R1, IL1R2, IL1RAP, IL1RAPL1, IL1RAPL2, IL1RN, IL2, IL20, IL20RA, IL20RB, IL21, IL21R, IL22, IL22RA1, IL22RA2, IL23A, IL33R, IL36R, IL38
